Source: Rummagene, which extracts columns of genes from supplementary tables. Genes are given as human symbols even where the study used another organism, and not in the table's order.

Genes (375): SAMD9 STAP1 HIRA CLSTN1 SMTNL1 RPL26L1 PRRG4 PRPS2 MLKL TM6SF1 AEN IFIT1 IFI44L GTPBP1 NUB1 ZNF282 CCL4L2 STRN4 H4C4 TRIM69 PXK LIN54 ZNFX1 DDX60 CCL3L3 FAS ATP8B4 OASL TRIM26 OAS1 EIF4E3 TARS2 PSD3 USP18 SAP30BP DDX60L SLFN12L SP100 SAMD9L CCL3L1 EPSTI1 SMG7 CCR1 TTC38 TRIM25 DCBLD1 DUS2 GBP4 SP140 CTSW SCARB2 ITGB7 IFI27 RUFY4 WARS1 SAMHD1 ATP6V1H UBXN10 ERI1 B4GALT5 GMPR CASP7 GAK CEACAM1 SMCHD1 APOL2 IRF1 CIMAP1B CSNK1G1 GZMA SOAT2 ST3GAL1 CCDC73 DYNLT1 GALM CHMP5 PPM1K ZBP1 TRIM14 IFITM1 ENDOD1 PNPT1 NT5C3A MVB12B ELF4 SPAG6 DNAI3 SLA2 UNC93B1 HEATR9 RPS6KC1 MTA2 NMI APOBEC3G CREM ISG20 RAB29 ANKFY1 CCND3 XCL2 CENPP TREX1 LAP3 LRRC34 MX1 CXXC1 DGLUCY IL18RAP ISG15 BAX CASP10 B3GNT2 IFI6 MT1G PARP8 PCNA MVB12A MCOLN2 AKAP7 AIM2 IFI35 LIN52 CMPK2 TENT5A USP11 RUNX3 ZFYVE26 PPCDC WWC3 LYRM1 NBN H4C6 MX2 GBP3 BRPF1 TYMP KSR1 PTGIS CD48 CTSC TNFSF13B ARHGEF12 TRIM38 BTG3 TRIM56 OR52N4 IFITM3 ZCCHC2 FLAD1 XAF1 CXCL10 NEXN ZNF267 RAD9A TRANK1 H4C2 FBXO6 PML IRF9 H4C12 HERC5 LGALS3BP C1RL MCOLN1 CD59 DHX58 MDM2 TRAFD1 PI4K2B BLZF1 CCL5 NAPA SP110 DDIAS XPC CARMIL3 BCL2L14 INPP4A NFIL3 AMER1 DTX3L XCL1 CNP PARP12 ITPR1 EAF1 H4C8 UBA7 GBP1 RUBCN H4C11 GZMB MT2A MYD88 IFIT3 PSMB8 PARP10 HELB OAS2 B2M CYP2J2 CSAG3 IFNAR2 CCL4L1 ABI3 ANKIB1 IFI44 RBM11 GCNT1 TAP2 RSAD2 IKZF3 TLR7 ITGA1 SHFL PIP4K2C CHST12 STAT1 MASTL TRIM21 E2F1 REC8 ABCD1 BRD2 WHAMM RNF31 FBXO39 TBKBP1 IL15RA DBF4B TMPRSS13 H4C3 C22orf39 APOBEC3H RGS14 PPP3CC APOL3 SPATA2 H4C13 RMC1 HERC6 RHEBL1 TAP1 BST2 CCL4 MR1 TRIM5 LY6E TIMD4 SEMA4A H4C1 PRKD2 TENT5C C21orf91 CSF1 SLAMF7 PGAP1 TRIM22 SUSD3 IL10RA H4C14 TBK1 CARS1 HELZ2 TOP1 DNPEP ZNF367 PARP11 RNF19B ELMO2 CXCR3 HSH2D TMEM62 MILR1 H4C9 RIGI PIK3R5 ARHGEF18 PHF11 PSME2 RGS6 SLC25A28 POGLUT3 C2orf66 ARHGAP17 POGLUT2 RFK ZNF689 TANK LAMP3 SERPINB9 XRN1 C3AR1 APOL6 SMARCA5 RTCB ATRIP SYTL3 OAS3 OR56B1 USP15 CAPN2 DCTN4 FASLG SCO2 HOXB3 SLC35A4 TMEM140 ZBTB39 PRMT2IP GBP5 BTG2 N4BP1 GPD2 OTOF NKG7 AZI2 EIF2AK2 H4C15 NOD1 WIPI1 ADGRG5 KLHDC7B IFIH1 SIDT1 DRAP1 DLG3 RTP4 IFI16 IRF7 IFIT2 SHC4 PRF1 HLA-DOB IFIT5 CXCL11 NADK C1R GCH1 TBX21 AGRN IFNAR1 ZNF79 MT1F UBE2L6 SMCR8 PSMB9 OGFR PLSCR1 MOV10 H4C5 CMTR1 TNFSF10 IL12RB2 PELO RNF114 TESC STIL NECAP1 MICB IFNG KAT2A STAT2 MT1E POLH PARP14 GNGT2 H4C16 EOMES GTPBP2 PARP9 RELL1 ADAR IRF2 VPS37B
Column: mmc2.docx-0-Name
Caption: Supplementary tables

Genes (24): NAPA APOL3 C22orf39 C1R MTA2 PXK ISG20 IRF9 GBP3 IFI16 APOL1 NMI XCL1 GAPDH IFITM3 ISG15 IRF2 GPD2 USP18 LY6E IFNAR1 RUBCN CCND3 NADK
Column: mmc2.docx-1-Targeted_gene
Caption: Supplementary tables

Paper: PMC8480147
